Paper: PMC10882889
Source: Rummagene, which extracts columns of genes from supplementary tables. Genes are given as human symbols even where the study used another organism, and not in the table's order.

Column: 12943_2024_1955_MOESM1_ESM.xlsx-3-Supplementary_Table_3_Gene_Expression_Analysis_of_downregulated_Genes_between_D04-Cells_Treated_with_Non-targeting_ASOs_and_T-RECS_Targeting_ASOs
Genes (483): A2M, AAGAB, AAMDC, ABCA1, ABCA7, ABCC3, ACTBL2, ACTR3C, ADAM12, ADAM23, ADAMTS9, ADGRA2, ADRA1D, AFF2, AFF3, AHR, AIFM3, AKR1B10, AKR1B15, AKR1C2, AKR1C3, ANGPTL1, ANK2, ANKH, ANKRD44, ANKS1A, APOE, AQP1, AQP3, ARHGAP20, ARHGAP24, ARL15, ARL8B, ARSA, ATOH8, ATP10B, B3GALT2, B4GALNT3, BARD1, BCAS3, BCHE, BLVRA, BMERB1, BMP8A, BTBD9, C10orf90, C1QL1, C1QTNF3, C1orf21, C3, C5, CACNA1D, CACNA1I, CADM4, CADPS, CARMIL1, CARNS1, CASTOR1, CCDC69, CCR1, CCR3, CD200, CD47, CDC42EP5, CDH12, CDH19, CDH6, CDK18, CELF2, CEMIP, CERS1, CFI, CHCHD10, CHI3L1, CHL1, CHRNA6, CHST6, CIITA, CITED1, CLIC5, CNTN1, CNTNAP2, CNTNAP3B, COBL, COL11A1, COL11A2, COL14A1, COL16A1, COL19A1, COL24A1, COL27A1, COL4A5, COL5A2, COL5A3, COL8A1, COL9A3, COLEC12, COLGALT2, CPQ, CPS1, CREB3L3, CREG2, CSF1, CSMD3, CSPG5, CSRNP3, CX3CL1, CXCL14, CYP27A1, DBNDD1, DCAF8L2, DGKI, DHRS11, DHRS3, DLG4, DLX1, DMPK, DNAH9, DNHD1, DNM3, DOCK1, DYNC1I2, EBF1, EDIL3, EMILIN1, ENO3, ENOX1, ENOX2, EPHA3, EPHB6, ERBB3, ERICH2, ESAM, EXOC3L2, EXTL1, FAM162A, FAM167B, FAM47E, FAM78B, FBXL7, FBXO2, FBXO9, FGB, FGF1, FGF18, FGF7, FGG, FHDC1, FLRT3, FOXD3, FOXS1, FREM1, FRK, FRMPD4, FRRS1, FSIP2, FXYD3, FYN, GAB2, GABRA2, GABRA3, GABRE, GALNT13, GAREM1, GAS1, GAS2, GAS7, GASK1B, GDF11, GGT5, GHR, GMDS, GNG2, GNG7, GPA33, GPC6, GPD1, GPR162, GPRASP3, GPRIN3, GRIK2, GRIK4, GRIP1, GYG2, HAS2, HDAC4, HEXA, HEY1, HHIPL2, HIRA, HLA-DMA, HLA-DMB, HLA-DOA, HLA-DPA1, HLA-DPB1, HLA-DQA1, HLA-DRA, HMCN1, HS6ST2, HSD3B1, HSPA2, HYAL4, IFI27, IFI27L1, IFITM1, IGFBP5, IGSF11, IL1RAP, IMMP2L, INSIG1, ISLR, ITGA9, ITIH6, JAG1, JAKMIP2, KALRN, KCNA2, KCNE3, KCNJ2, KCNK2, KCNQ5, KCNT2, KIAA0319L, KIF13B, KIRREL1, KITLG, LAMA5, LBH, LDB2, LDLR, LDLRAD4, LEF1, LGI4, LIFR, LINGO2, LMO2, LOXL2, LOXL3, LPAR1, LPGAT1, LRMDA, LRRC17, LRRK1, LSAMP, MACROD2, MAML2, MAN1C1, MAP2, MAP2K5, MAP3K3, MAPK10, MDFI, MECR, MEF2C, MEGF9, MEIS1, MGAT4C, MGAT5, MIER2, MLIP, MLLT1, MMP15, MMP16, MOG, MOSPD2, MOXD1, MPPED2, MPZ, MRAP2, MSANTD2, MSC, MSI2, MVB12B, MYBPH, MYO3B, MYOCD, NAT14, NBDY, NBEA, NCALD, NCAM1, NCKAP5L, NES, NFE2, NIBAN1, NLGN1, NLRP1, NOSTRIN, NPAS3, NPPC, NPR1, NR2F1, NRBP2, NRCAM, NRXN3, NT5C1A, OLFML2A, OLFML2B, OLFML3, OR8A1, P2RX6, P2RX7, PAPPA, PAQR8, PARD3B, PCDH7, PCDHB15, PCDHGB2, PDE11A, PDE3A, PDE7B, PDE8A, PDGFRB, PEX5L, PGCKA1, PHACTR2, PKIA, PKNOX2, PLA2G12A, PLAT, PLCD4, PLCL1, PLEKHA2, PLIN4, PLIN5, PLPP3, PLXNB3, PMP2, PNMT, POPDC1, PPM1L, PPP2R2B, PPP6R2, PRICKLE2, PRKD1, PRKG1, PRND, PRR5L, PRRX1, PRSS35, PTCHD4, PTN, PTPRO, PTPRZ1, PYROXD2, RAB11FIP3, RAB26, RAPGEF4, RAPGEFL1, RASL10B, RASSF9, RBMS3, RERG, RFTN2, RGL3, RGS2, RGS5, RIMS2, RNF150, RNF170, ROBO1, RTN4RL1, RXRG, S100A3, S100B, S1PR2, SAMD11, SAMD12, SAMD5, SAMD9L, SBSPON, SCD, SCG2, SCN1B, SCN9A, SCNN1A, SCRG1, SCUBE1, SDC3, SDCCAG8, SEMA3A, SEMA3E, SEMA6B, SEPTIN4, SERPINA3, SESN3, SGCD, SGMS1, SH3GLB1, SHISA9, SHROOM4, SIL1, SIPA1L2, SLC18A1, SLC22A23, SLC22A31, SLC25A42, SLC30A8, SLC35F1, SLC45A2, SLCO2B1, SLCO3A1, SLCO4C1, SLITRK6, SMARCA1, SNTB1, SOCS2, SOCS3, SOX18, SOX2, SOX4, SOX5, SPAG17, SPRY1, SPRY2, SPRY4, SPTA1, SREBF1, ST6GALNAC2, ST6GALNAC3, ST6GALNAC5, ST8SIA1, ST8SIA5, STEAP4, STON1, STRA6, STXBP6, SULT1A1, SYNGR1, SYT17, TBX2, TCAP, TEK, TENM1, TFAP2E, TFEB, TFEC, TGFB3, TGFBR2, TGFBR3, TGFBR3L, TGM3, THSD4, TLCD2, TLE2, TMEM100, TMEM117, TMEM130, TMEM135, TMEM178B, TMEM37, TMT1A, TMTC2, TNFRSF11B, TNFRSF19, TNFSF10, TNFSF11, TNIK, TOM1L2, TRIB2, TRPA1, TRPM3, TRPM8, TRPV6, TSHZ2, TSPAN7, TSPAN9, TTC28, TUB, TUBB2B, TULP4, UNC5C, VWA1, WNT10A, WNT6, XAF1, ZC3H6, ZFYVE28, ZHX2, ZNF467, ZNF536, ZNF75D, ZSCAN31

Column: 12943_2024_1955_MOESM1_ESM.xlsx-3-Unnamed_2
Genes (483): A2M, AAGAB, AAMDC, ABCA1, ABCA7, ABCC3, ACTBL2, ACTR3C, ADAM12, ADAM23, ADAMTS9, ADGRA2, ADRA1D, AFF2, AFF3, AHR, AIFM3, AKR1B10, AKR1B15, AKR1C2, AKR1C3, ANGPTL1, ANK2, ANKH, ANKRD44, ANKS1A, APOE, AQP1, AQP3, ARHGAP20, ARHGAP24, ARL15, ARL8B, ARSA, ATOH8, ATP10B, B3GALT2, B4GALNT3, BARD1, BCAS3, BCHE, BLVRA, BMERB1, BMP8A, BTBD9, C10orf90, C1QL1, C1QTNF3, C1orf21, C3, C5, CACNA1D, CACNA1I, CADM4, CADPS, CARMIL1, CARNS1, CASTOR1, CCDC69, CCR1, CCR3, CD200, CD47, CDC42EP5, CDH12, CDH19, CDH6, CDK18, CELF2, CEMIP, CERS1, CFI, CHCHD10, CHI3L1, CHL1, CHRNA6, CHST6, CIITA, CITED1, CLIC5, CNTN1, CNTNAP2, CNTNAP3B, COBL, COL11A1, COL11A2, COL14A1, COL16A1, COL19A1, COL24A1, COL27A1, COL4A5, COL5A2, COL5A3, COL8A1, COL9A3, COLEC12, COLGALT2, CPQ, CPS1, CREB3L3, CREG2, CSF1, CSMD3, CSPG5, CSRNP3, CX3CL1, CXCL14, CYP27A1, DBNDD1, DCAF8L2, DGKI, DHRS11, DHRS3, DLG4, DLX1, DMPK, DNAH9, DNHD1, DNM3, DOCK1, DYNC1I2, EBF1, EDIL3, EMILIN1, ENO3, ENOX1, ENOX2, EPHA3, EPHB6, ERBB3, ERICH2, ESAM, EXOC3L2, EXTL1, FAM162A, FAM167B, FAM47E, FAM78B, FBXL7, FBXO2, FBXO9, FGB, FGF1, FGF18, FGF7, FGG, FHDC1, FLRT3, FOXD3, FOXS1, FREM1, FRK, FRMPD4, FRRS1, FSIP2, FXYD3, FYN, GAB2, GABRA2, GABRA3, GABRE, GALNT13, GAREM1, GAS1, GAS2, GAS7, GASK1B, GDF11, GGT5, GHR, GMDS, GNG2, GNG7, GPA33, GPC6, GPD1, GPR162, GPRASP3, GPRIN3, GRIK2, GRIK4, GRIP1, GYG2, HAS2, HDAC4, HEXA, HEY1, HHIPL2, HIRA, HLA-DMA, HLA-DMB, HLA-DOA, HLA-DPA1, HLA-DPB1, HLA-DQA1, HLA-DRA, HMCN1, HS6ST2, HSD3B1, HSPA2, HYAL4, IFI27, IFI27L1, IFITM1, IGFBP5, IGSF11, IL1RAP, IMMP2L, INSIG1, ISLR, ITGA9, ITIH6, JAG1, JAKMIP2, KALRN, KCNA2, KCNE3, KCNJ2, KCNK2, KCNQ5, KCNT2, KIAA0319L, KIF13B, KIRREL1, KITLG, LAMA5, LBH, LDB2, LDLR, LDLRAD4, LEF1, LGI4, LIFR, LINGO2, LMO2, LOXL2, LOXL3, LPAR1, LPGAT1, LRMDA, LRRC17, LRRK1, LSAMP, MACROD2, MAML2, MAN1C1, MAP2, MAP2K5, MAP3K3, MAPK10, MDFI, MECR, MEF2C, MEGF9, MEIS1, MGAT4C, MGAT5, MIER2, MLIP, MLLT1, MMP15, MMP16, MOG, MOSPD2, MOXD1, MPPED2, MPZ, MRAP2, MSANTD2, MSC, MSI2, MVB12B, MYBPH, MYO3B, MYOCD, NAT14, NBDY, NBEA, NCALD, NCAM1, NCKAP5L, NES, NFE2, NIBAN1, NLGN1, NLRP1, NOSTRIN, NPAS3, NPPC, NPR1, NR2F1, NRBP2, NRCAM, NRXN3, NT5C1A, OLFML2A, OLFML2B, OLFML3, OR8A1, P2RX6, P2RX7, PAPPA, PAQR8, PARD3B, PCDH7, PCDHB15, PCDHGB2, PDE11A, PDE3A, PDE7B, PDE8A, PDGFRB, PEX5L, PGCKA1, PHACTR2, PKIA, PKNOX2, PLA2G12A, PLAT, PLCD4, PLCL1, PLEKHA2, PLIN4, PLIN5, PLPP3, PLXNB3, PMP2, PNMT, POPDC1, PPM1L, PPP2R2B, PPP6R2, PRICKLE2, PRKD1, PRKG1, PRND, PRR5L, PRRX1, PRSS35, PTCHD4, PTN, PTPRO, PTPRZ1, PYROXD2, RAB11FIP3, RAB26, RAPGEF4, RAPGEFL1, RASL10B, RASSF9, RBMS3, RERG, RFTN2, RGL3, RGS2, RGS5, RIMS2, RNF150, RNF170, ROBO1, RTN4RL1, RXRG, S100A3, S100B, S1PR2, SAMD11, SAMD12, SAMD5, SAMD9L, SBSPON, SCD, SCG2, SCN1B, SCN9A, SCNN1A, SCRG1, SCUBE1, SDC3, SDCCAG8, SEMA3A, SEMA3E, SEMA6B, SERPINA3, SESN3, SGCD, SGMS1, SH3GLB1, SHISA9, SHROOM4, SIL1, SIPA1L2, SLC18A1, SLC22A23, SLC22A31, SLC25A42, SLC30A8, SLC35F1, SLC45A2, SLCO2B1, SLCO3A1, SLCO4C1, SLITRK6, SMARCA1, SNTB1, SOCS2, SOCS3, SOX18, SOX2, SOX4, SOX5, SPAG17, SPRY1, SPRY2, SPRY4, SPTA1, SREBF1, ST6GALNAC2, ST6GALNAC3, ST6GALNAC5, ST8SIA1, ST8SIA5, STEAP4, STON1, STRA6, STXBP6, SULT1A1, SYNGR1, SYT17, TBX2, TCAP, TEK, TENM1, TFAP2E, TFEB, TFEC, TGFB3, TGFBR2, TGFBR3, TGFBR3L, TGM3, THSD4, TLCD2, TLE2, TMEM100, TMEM117, TMEM130, TMEM135, TMEM178B, TMEM37, TMT1A, TMTC2, TNFRSF11B, TNFRSF19, TNFSF10, TNFSF11, TNIK, TOM1L2, TRIB2, TRPA1, TRPM3, TRPM8, TRPV6, TSHZ2, TSPAN7, TSPAN9, TTC28, TUB, TUBB2B, TULP4, UNC5C, VWA1, WNT10A, WNT6, XAF1, ZC3H6, ZFYVE28, ZHX2, ZNF117, ZNF467, ZNF536, ZNF75D, ZSCAN31

Column: 12943_2024_1955_MOESM1_ESM.xlsx-4-Supplementary_Table_4_Gene_Expression_Analysis_of_upregulated_Genes_between_D04-Cells_Treated_with_Non-targeting_ASOs_and_T-RECS_Targeting_ASOs
Genes (387): ABCA3, ABCB1, ABI3, ABL2, ACTL8, ADCYAP1R1, ADGRB1, ADPRHL1, ADRB2, AHNAK2, AJUBA, AKAP9, AKNAD1, ALOXE3, ALPI, ANG, ANKRD13A, ANKRD18A, ANO2, ANXA3, ANXA8, ANXA8L1, AOX1, APOA4, ARC, ARHGAP29, ARHGDIB, ARMCX1, ASNS, ATF3, ATG2A, ATG9B, ATP2B2, ATP6V0A4, ATP8B1, AVPI1, AXL, B3GALT5, B3GNT3, BBC3, BEST3, BEX1, BEX2, BEX5, BIRC3, BIRC7, BMP4, BTG1, C11orf68, C11orf86, C16orf46, C17orf100, C19orf81, C1orf116, C7orf57, CACNA1H, CALB2, CATSPERG, CAVIN2, CCDC148, CCDC187, CCL26, CCRL2, CD109, CD247, CD274, CD300C, CD33, CD3D, CD55, CDH15, CDH4, CDHR5, CFAP251, CHKA, CLDN3, COL20A1, COQ8A, CPED1, CRYGC, CSF2RA, CSF2RB, CSRNP1, CSRP3, CYB5R2, CYP11A1, CYRIA, DAGLB, DAW1, DCLK1, DCT, DDIT4L, DHRS2, DLEU7, DNAAF3, DNAAF8, DNAH11, DNAH6, DOK7, DPF3, DRGX, DSP, DUSP1, DUSP10, DYDC2, DYRK3, DYSF, EAF2, ECE2, EGFR, EN2, ENTHD1, EPB41L4B, EPPK1, ERVMER34-1, ETS2, EVI2A, FABP3, FAM167A, FAM180A, FBLIM1, FBXO40, FER1L6, FGF5, FJX1, FOSB, FRAT1, FSCN1, FST, GCNA, GDPD5, GFOD1, GGT1, GJB3, GJB5, GNGT2, GOLT1A, GPR176, GPR3, GPR75, GPR85, GREM1, GSG1, GSTO2, H2AC25, H2BW1, HBP1, HID1, HKDC1, HRNR, HSD17B2, HSPB3, IBA57, IGFN1, IL11, IL12A, IL18, IL1A, IL1B, IL24, IL2RB, IL6, IRF6, ITGAX, ITGB2, JMY, JUN, KBTBD8, KCNJ14, KCNK1, KCNK15, KCTD12, KDM7A, KIF1A, KISS1, KLF2, KLHL21, KLK2, KRT15, KRT17, KRT34, KRT75, KRT80, KRT81, LAD1, LAMA1, LAT2, LCK, LCN2, LCP1, LDHD, LPXN, LRRC2, LY96, LYZ, LZTFL1, MAFF, MAGEH1, MAL2, MAP1LC3B, MAP3K7CL, MAP7D2, MARCHF4, MATN1, MCF2L, MCF2L2, MEX3B, MISP, MMP3, MPC1, MPP4, MRGPRX4, MT1E, MT1G, MT1X, MT2A, MTARC1, MUC13, MUC4, MUC5B, MYBL1, MYC, MYCT1, MYH15, MZB1, NAP1L3, NDRG1, NECAB2, NECTIN4, NEDD4L, NIPAL4, NKX6-1, NLRC3, NLRP10, NLRP3, NLRP5, NOCT, NPC1, NR4A2, NR4A3, NRG1, NT5E, NUDT11, ONECUT2, OPRK1, OSBP2, OXTR, PADI1, PADI3, PAEP, PAIP2B, PAQR3, PCDH12, PCLO, PDCD1LG2, PDCD4, PDE2A, PEAR1, PHLDB2, PIGR, PINLYP, PIWIL2, PKHD1L1, PKIB, PLA2G4C, PLA2G7, PLAU, PLB1, PLCXD2, PLD6, PLEKHG4, PLXNA4, PM20D2, PMEL, PNMA6A, POU2F3, PPP1R15A, PPP2R3A, PSD4, PTPN22, PTPRN2, PTPRR, PYGB, RAB39B, RAET1E, RASAL1, RASEF, RASGRF1, RBM24, RDH5, RGS10, RGS4, RHCG, RIMKLA, RINL, RNF144B, ROBO4, RORC, RRP12, RUNDC3A, S100A2, S1PR1, SBSN, SCG5, SCN4A, SDR42E1, SERPINB2, SERPINB7, SERPINE1, SERPINF2, SERPINI2, SERTAD4, SH2D1B, SH2D5, SIGLEC15, SLAMF7, SLAMF9, SLC14A1, SLC16A6, SLC20A1, SLC25A16, SLC35F3, SLC37A2, SLC46A3, SLC4A8, SLC6A15, SLC6A17, SLCO4A1, SOCS1, SPANXC, SPINK1, SPINT2, SPTB, ST14, STC1, STC2, SUN3, SVOP, SYP, SYT11, SYT16, SYT5, TBC1D2, TINAGL1, TM4SF1, TMC8, TNFSF8, TNNC1, TPRG1L, TREML2, TRIM7, TRIML2, TRMT1, TRPM1, TSPAN1, TSPEAR, TUFT1, TXNRD2, UBE2QL1, ULBP3, UNC13A, UTP25, VEPH1, VGF, VIPR2, VWCE, VXN, WDR97, WWC1, XAGE3, XDH, XG, ZBED3, ZDHHC11, ZFP69B, ZNF10, ZNF114, ZNF165, ZNF185, ZNF280A, ZNF559-ZNF177, ZNF57, ZNF619, ZNF841, ZNF843, ZNF860, ZP3

Column: 12943_2024_1955_MOESM1_ESM.xlsx-4-Unnamed_2
Genes (385): ABCA3, ABCB1, ABI3, ABL2, ACTL8, ADCYAP1R1, ADGRB1, ADPRHL1, ADRB2, AHNAK2, AJUBA, AKAP9, AKNAD1, ALOXE3, ALPI, ANG, ANKRD13A, ANKRD18A, ANO2, ANXA3, ANXA8, ANXA8L1, AOX1, APOA4, ARC, ARHGAP29, ARHGDIB, ARMCX1, ASNS, ATF3, ATG2A, ATG9B, ATP2B2, ATP6V0A4, ATP8B1, AVPI1, AXL, B3GALT5, B3GNT3, BBC3, BEST3, BEX1, BEX2, BEX5, BIRC3, BIRC7, BMP4, BTG1, C11orf68, C11orf86, C16orf46, C17orf100, C19orf81, C1orf116, C7orf57, CACNA1H, CALB2, CATSPERG, CAVIN2, CCDC148, CCDC187, CCL26, CCRL2, CD109, CD247, CD274, CD300C, CD33, CD3D, CD55, CDH15, CDH4, CDHR5, CFAP251, CHKA, CLDN3, COL20A1, COQ8A, CPED1, CRYGC, CSF2RA, CSF2RB, CSRNP1, CSRP3, CYB5R2, CYP11A1, CYRIA, DAGLB, DAW1, DCLK1, DCT, DDIT4L, DHRS2, DLEU7, DNAAF3, DNAAF8, DNAH11, DNAH6, DOK7, DPF3, DRGX, DSP, DUSP1, DUSP10, DYDC2, DYRK3, DYSF, EAF2, ECE2, EGFR, EN2, ENTHD1, EPB41L4B, EPPK1, ERVMER34-1, ETS2, EVI2A, FABP3, FAM167A, FAM180A, FBLIM1, FBXO40, FER1L6, FGF5, FJX1, FOSB, FRAT1, FSCN1, FST, GCNA, GDPD5, GFOD1, GGT1, GJB3, GJB5, GNGT2, GOLT1A, GPR176, GPR3, GPR75, GPR85, GREM1, GSG1, GSTO2, H2AC25, H2BW1, HBP1, HID1, HKDC1, HRNR, HSD17B2, HSPB3, IBA57, IGFN1, IL11, IL12A, IL18, IL1A, IL1B, IL24, IL2RB, IL6, IRF6, ITGAX, ITGB2, JMY, JUN, KBTBD8, KCNJ14, KCNK1, KCNK15, KCTD12, KDM7A, KIF1A, KISS1, KLF2, KLHL21, KLK2, KRT15, KRT17, KRT34, KRT75, KRT80, KRT81, LAD1, LAMA1, LAT2, LCK, LCN2, LCP1, LDHD, LPXN, LRRC2, LY96, LYZ, LZTFL1, MAFF, MAGEH1, MAL2, MAP1LC3B, MAP3K7CL, MAP7D2, MATN1, MCF2L, MCF2L2, MEX3B, MISP, MMP3, MPC1, MPP4, MRGPRX4, MT1E, MT1G, MT1X, MT2A, MUC13, MUC4, MUC5B, MYBL1, MYC, MYCT1, MYH15, MZB1, NAP1L3, NDRG1, NECAB2, NECTIN4, NEDD4L, NIPAL4, NKX6-1, NLRC3, NLRP10, NLRP3, NLRP5, NOCT, NPC1, NR4A2, NR4A3, NRG1, NT5E, NUDT11, ONECUT2, OPRK1, OSBP2, OXTR, PADI1, PADI3, PAEP, PAIP2B, PAQR3, PCDH12, PCLO, PDCD1LG2, PDCD4, PDE2A, PEAR1, PHLDB2, PIGR, PINLYP, PIWIL2, PKHD1L1, PKIB, PLA2G4C, PLA2G7, PLAU, PLB1, PLCXD2, PLD6, PLEKHG4, PLXNA4, PM20D2, PMEL, PNMA6A, POU2F3, PPP1R15A, PPP2R3A, PSD4, PTPN22, PTPRN2, PTPRR, PYGB, RAB39B, RAET1E, RASAL1, RASEF, RASGRF1, RBM24, RDH5, RGS10, RGS4, RHCG, RIMKLA, RINL, RNF144B, ROBO4, RORC, RRP12, RUNDC3A, S100A2, S1PR1, SBSN, SCG5, SCN4A, SDR42E1, SERPINB2, SERPINB7, SERPINE1, SERPINF2, SERPINI2, SERTAD4, SH2D1B, SH2D5, SIGLEC15, SLAMF7, SLAMF9, SLC14A1, SLC16A6, SLC20A1, SLC25A16, SLC35F3, SLC37A2, SLC46A3, SLC4A8, SLC6A15, SLC6A17, SLCO4A1, SOCS1, SPANXC, SPINK1, SPINT2, SPTB, ST14, STC1, STC2, SUN3, SVOP, SYP, SYT11, SYT16, SYT5, TBC1D2, TINAGL1, TM4SF1, TMC8, TNFSF8, TNNC1, TPRG1L, TREML2, TRIM7, TRIML2, TRMT1, TRPM1, TSPAN1, TSPEAR, TUFT1, TXNRD2, UBE2QL1, ULBP3, UNC13A, UTP25, VEPH1, VGF, VIPR2, VWCE, VXN, WDR97, WWC1, XAGE3, XDH, XG, ZBED3, ZDHHC11, ZFP69B, ZNF10, ZNF114, ZNF165, ZNF185, ZNF280A, ZNF559-ZNF177, ZNF57, ZNF619, ZNF841, ZNF843, ZNF860, ZP3
